Paper: PMC6804575
Gene lists read by software from the paper's tables and supplementary files (Rummagene). Names were converted to human gene symbols, whatever the organism studied; row order is not kept.

Column: 41439_2019_79_MOESM1_ESM.xlsx-Sheet1-Supplementary_Information_The_list_of_the_genes_included_in_the_deletion_region
Caption: transmembrane and coiled-coil domains 1 gene (TMCO1; MIM #614123)—have been associated with diseases (see **Supplementary information**)  Supplementary Information
Genes (7): ALDH9A1, LMX1A, LRRC52, MGST3, PBX1, RXRG, TMCO1
